Gene lists read by software from the paper's tables and supplementary files (Rummagene). Names were converted to human gene symbols, whatever the organism studied; row order is not kept.

Genes (18): ACTB ADAMTS1 APOLD1 CCN3 CMKLR1 CYP1A1 CYP1B1 ICAM1 IGFBP5 KLF2 KLF4 MMP2 NHERF2 NOS3 NQO1 PI16 PODXL VEGFA
Column: SMTD-9-2401841.nxml-Table_2-Gene

Genes (607): AASS ABCA4 ABCA5 ABCA6 ABCA9 ACAT2 ACE ACE2 ACSL3 ACSM1 ACTN2 ACYP1 ADAT2 AFAP1L2 AGPAT5 AK5 AMPH ANGPT2 ANGPTL1 ANK3 ANKLE1 ANKRD18B ANKRD36C ANLN ANP32E APLN APOBEC3B ARHGAP11A ARHGAP11B ARHGAP18 ARHGAP28 ARHGAP29 ARHGEF26 ASB18 ASF1B ASPM ASRGL1 ATAD2 ATAD5 AURKA AURKB B4GALT6 BARD1 BDH1 BIRC5 BLM BMP4 BORA BRCA1 BRCA2 BRIP1 BUB1 BUB1B C18orf54 C20orf204 C21orf58 C2CD4A C2CD4B C4orf46 C5orf34 C6orf141 C8orf88 CABYR CADM1 CAP2 CAVIN4 CBX3 CCDC136 CCDC138 CCDC14 CCDC15 CCDC150 CCDC190 CCDC34 CCL14 CCL16 CCL2 CCNA1 CCNA2 CCNB1 CCNB2 CCNE2 CCNG1 CDC20 CDC25A CDC25C CDC45 CDC6 CDC7 CDCA2 CDCA3 CDCA5 CDCA7 CDCA7L CDCA8 CDK1 CDKN2B CDKN2C CDKN3 CENPA CENPE CENPF CENPH CENPI CENPK CENPQ CENPU CENPV CENPW CEP128 CEP152 CEP55 CEP70 CEP78 CFI CHAF1A CHML CHRNA1 CHRNA3 CHRNA5 CHST7 CHTF18 CIP2A CIT CKAP2 CKAP2L CKS1B CKS2 CLDN10 CLDN11 CLDN5 CLDN7 CLEC2B CLEC2D CLGN CLSPN CLVS1 CMSS1 CNTNAP3 CNTRL COL12A1 CPA3 CPAP CREG2 CRYBG1 CTHRC1 CTNNAL1 CXADR CXCR4 CYP26B1 CYP26C1 CYP4X1 CYRIA DACH1 DAPK2 DBF4 DCAF12L1 DEK DEPDC1 DEPDC1B DEPP1 DHCR24 DHFR DHRS3 DIAPH3 DLGAP5 DNA2 DNAH11 DNAJC22 DPF3 DPP4 DRC11 DSCC1 DSN1 DTL DUS4L-BCAP29 E2F1 E2F2 ECHDC2 ECT2 EEF1E1 EFEMP1 ELMOD1 ELOVL4 ELOVL6 ENPP1 EPB41L2 EPHX4 EPOP ERCC6L ERI1 ESCO2 ESPL1 ETV1 ETV4 EVA1A EXO1 EXOC6 EXOSC9 EZH2 F2RL1 FABP4 FABP5 FAM111A FAM111B FAM161A FAM216A FAM241A FAM89A FANCB FANCD2 FANCD2OS FANCI FBN2 FBXO43 FBXO5 FEN1 FGD4 FGF14 FGFR4 FIGN FIGNL1 FILIP1 FLVCR1 FOXM1 FRMD5 FSBP FSTL5 FZD5 G2E3 GAB1 GAS2L3 GCNT1 GEN1 GGH GIMAP4 GINS1 GINS2 GINS4 GK GLRB GMFB GMNN GNB3 GOLGA8B GPC2 GPRC5B GPRIN3 GRAMD1C GSAP GTSE1 GUCY1A2 H1-1 H1-3 H1-5 H2AC11 H2AC12 H2AC13 H2AC14 H2AC16 H2AC4 H2AZ1 H2BC10 H2BC11 H2BC13 H2BC14 H2BC17 H2BC18 H2BC3 H2BC6 H2BC7 H3C1 H3C11 H3C12 H3C13 H3C2 H3C3 H3C7 H3C8 H4C13 H4C9 HAUS6 HELLS HJURP HMGB1 HMGB2 HMGB3 HMGCS1 HMMR HNMT HNRNPA1L3 HOXD1 HPDL HROB HSPBAP1 HYLS1 ICA1L IFI16 IL33 IMPA2 IQGAP3 ITGB8 ITGBL1 ITPRIPL1 KIAA0040 KIAA1958 KIF11 KIF14 KIF15 KIF18A KIF18B KIF20A KIF20B KIF22 KIF23 KIF2C KIF4A KIFC1 KIT KLB KLHL23 KLRG1 KNL1 KNTC1 KRT80 LAMA2 LAMA3 LAMP3 LBR LCORL LCTL LDHB LHFPL2 LIN9 LMNB1 LRIG3 LRRC17 LRRCC1 LXN LY75 LYPD6 MAD2L1 MAOA MAP2K6 MARCHF1 MATCAP2 MATN3 MCM10 MCM2 MCM4 MCM6 MCM7 MCM8 MCTP1 MEIS1 MELK MEOX2 MERTK MET MEX3A MFSD2A MGARP MIPOL1 MIS18A MIS18BP1 MKI67 MME MMS22L MNS1 MOV10L1 MSR1 MTBP MTFR2 MYBL1 MYBL2 MYCN MYO1B MYO5C MZT1 N4BP3 NAA50 NALCN NASP NCAPG NCAPG2 NCAPH NDC1 NDC80 NECAB1 NEGR1 NEIL3 NEK2 NEK3 NETO2 NEXN NHS NIBAN1 NIPAL1 NLGN1 NOP58 NR2F1 NRARP NT5DC4 NUDCD2 NUF2 NUP210 NUP35 ODAD2 OGN OIP5 OMD ORC1 ORC6 P2RX7 PAICS PANK1 PARPBP PAWR PBK PCDH18 PCLAF PCNA PDE1C PDE3B PDE7B PDGFRL PEG10 PGF PHGDH PIF1 PIM3 PIMREG PKP2 PLK1 PLK4 PLOD2 PM20D2 PMAIP1 POLA1 POLE2 POLQ POLR3G PON3 POSTN POU2F2 PPAT PPIF PPM1K PPP2R3A PRC1 PRIM1 PRKG1 PRPS2 PRR11 PRRX1 PSIP1 PSRC1 PTER PTPN22 PTTG1 PZP RAB3IP RACGAP1 RAD51 RAD51AP1 RAD54B RALGPS2 RARB RASSF2 RBL1 RBM24 RBPMS2 REC8 REXO5 RFC3 RFC4 RFX8 RMI2 RNF144A RPGR RPL22L1 RPL39L RRM1 RRM2 RTKN2 RTTN S1PR3 SACK1D SALL4 SAPCD2 SASS6 SCD SCHIP1 SCML1 SCN5A SDHAF3 SDK1 SEMA6D SESN3 SFXN2 SGIP1 SGO1 SGO2 SHCBP1 SHISA3 SHMT1 SIX4 SKA1 SKA2 SKA3 SLC18B1 SLC29A2 SLC35F2 SLC38A5 SLC39A8 SLC9A7 SLFN13 SMC2 SMC3 SMC4 SMS SNCAIP SORT1 SPAG5 SPC25 SPDL1 SPDYA SPINT1 SPTA1 STAT4 STIL STK26 SULT1C4 SUV39H2 SYDE2 SYNE2 SYT1 TACC3 TCF19 TEX15 TFRC THSD7A TICRR TIFA TK1 TLE6 TLL1 TMEM144 TMEM154 TMEM156 TMEM163 TMEM170B TMEM237 TMEM71 TMEM88 TMEM97 TMPO TMT1A TNFRSF10C TNFSF18 TNIK TOP2A TOX TOX2 TPD52 TPX2 TRIM59 TRIP13 TROAP TTC32 TTK TUB TUSC3 TXNDC16 TYMS UACA UBE2C UBE2T UBXN2B UHRF1 UMAD1 UPF3B USP1 USP44 VRK1 WDHD1 WDR27 WDR62 WDR76 WSB1 XRCC2 YAE1 ZGRF1 ZNF100 ZNF117 ZNF214 ZNF300 ZNF367 ZNF519 ZNF711 ZNF714 ZNF732 ZNF92 ZNF93 ZWILCH ZWINT ZYG11A
Column: SMTD-9-2401841-s003.xlsx-Down_0_5fc-gene_ids

Genes (756): ABCA2 ABCA7 ABCB1 ABCC1 ABCC3 ABI3 ABLIM3 ACKR1 ACKR3 ACKR4 ACP5 ACR ACVRL1 ADAM15 ADAM19 ADAMTS1 ADAMTS10 ADAMTS4 ADAMTS5 ADAMTS7 ADAMTS9 ADCY4 ADCY7 ADIRF ADRB2 ADSS1 AFF2 AHNAK2 AHRR AKAP12 ALDH1A2 ALDH3A1 ALPL ALS2CL AMOTL1 ANGPTL4 ANGPTL8 ANKRD35 ANO1 ANO4 ANPEP ANXA11 AOPEP APLNR APLP1 APOL1 APOL3 APOL6 APOLD1 AQP3 ARHGAP6 ARHGDIG ARHGEF10L ARHGEF15 ARHGEF3 ARHGEF40 ARID5A ARL4C ARL4D ARRDC2 ASS1 ATF3 ATG9B ATOH8 ATOSB ATP13A2 ATP2A3 ATP6AP1 ATP6V0A1 ATP6V0C ATP8B2 AZIN2 B3GNT8 BCAM BCL3 BCL6B BCL9L BEST1 BHLHE40 BMP1 BMPER BMPR1A BSN BTK C10orf105 C11orf24 C11orf91 C14orf132 C1QTNF6 C1orf21 C3orf52 CALHM2 CAMK1D CAMKK1 CAPN11 CAPN5 CASKIN2 CCDC3 CCDC68 CCDC69 CCDC9B CCM2L CCN3 CCN4 CCND3 CCRL2 CD109 CD200 CD276 CD34 CD58 CD59 CD81 CD9 CDC42EP5 CDCP1 CDH13 CDH23 CDKN1A CDKN2D CDR2L CEMIP CFAP161 CHST11 CHST3 CLCF1 CLEC3B CLIC2 CLIC3 CMIP CMKLR1 CNOT12 COL17A1 COL23A1 COL3A1 COL5A1 COL6A1 COPZ2 COX7A1 CPAMD8 CPNE8 CPXM2 CRHBP CRIP2 CRISPLD2 CRP CRTAC1 CRY2 CSF2RB CXCR5 CXXC5 CYB5D2 CYP1A1 CYP1B1 CYP27C1 DAB2IP DAGLA DDAH2 DDIT4 DENND1A DENND6B DGKA DHH DKK2 DLGAP4 DLL1 DMTN DNAH1 DNASE1L1 DNASE1L3 DNM3 DOCK6 DUSP1 DUSP4 DUSP5 DUSP8 DYNC1I1 ECM1 EDC3 EDNRB EEF1A2 EEIG1 EFNB1 EFR3B EGR3 EHBP1L1 EHD2 EHD3 ELFN1 ELMO2 ELN EMP3 ENDOD1 ENKUR ENTPD1 ENTREP1 EPHB4 EPS8L2 ESYT2 EVI5L EXOC3L1 EXOC3L2 F2RL3 F3 FAM107A FAM110A FAM124A FAM167B FAM174B FAM3D FAT1 FBLN2 FBN1 FBXO31 FCN3 FCSK FERMT1 FGF12 FGF18 FGFR3 FGR FHDC1 FIGNL2 FLNC FLRT3 FMNL3 FMOD FNDC4 FOS FOSB FOSL1 FRMD8 FSTL3 FTH1 FTL FUCA1 FUT1 FXYD5 G6PC3 G6PD GALNT15 GAS2L1 GAS6 GCH1 GCKR GHR GIT1 GJA5 GJD3 GLIS3 GNA14 GNAZ GOLGA7B GOSR2 GP6 GPAT3 GPC1 GPR153 GPR162 GPR17 GPR37 GPR68 GPX3 GRIP2 GRK5 GRN GSDMB GSDMC GSN HAS2 HCN2 HDAC5 HECW2 HEG1 HELZ2 HES2 HIF3A HIVEP2 HMCN1 HMOX1 HPSE HR HS3ST3B1 HS6ST3 HSD3B7 HSPA12B HSPA1A HSPA1B HSPB8 HTRA1 HTRA3 HYAL1 HYAL2 ICAM1 ID1 ID2 IER5 IFFO2 IFI27 IFITM3 IFNE IGFBP4 IGFBP5 IGSF9B IL10RA IL11 IL16 IL1R1 IL32 IL33R IL4R INF2 INPP5K INSR IQCE IRF2BPL IRF6 ISG20 ITGA10 ITGA11 ITGA8 ITGA9 ITGB4 ITPR3 JAG1 JAG2 JDP2 JPH4 JUNB KALRN KANK1 KANK3 KBTBD8 KCNC3 KCNJ12 KCNK3 KCNMA1 KCNMB1 KCNN3 KCNN4 KCTD12 KIAA0513 KIAA1671 KIF1C KIF26A KLF10 KLF11 KLF13 KLF2 KLF4 KLF8 LAMA5 LAMB2 LAMB3 LAPTM5 LARGE1 LBH LCN10 LCN6 LFNG LGALS9 LGALSL LGR4 LIMS2 LINGO1 LMCD1 LMF1 LMNA LMO7 LPAR5 LPCAT4 LRP4 LRP5 LRRC8A LTBP4 LTC4S LTF LUZP2 LYN LYNX1 LYPD5 LYPD6B LYSMD4 MAFB MAFF MALL MAMLD1 MAP1A MAP3K6 MAPK11 MAPK7 MARCHF2 MATN2 MCF2L MDGA1 MEF2A MEGF11 MELTF METRNL MGAT4A MGAT5B MIDEAS MKNK2 MMP1 MMP15 MMP2 MMP24 MMP28 MMRN2 MN1 MOB2 MOBP MPZL3 MRAS MRC2 MT-ATP6 MT-ATP8 MT-CO1 MT-CO2 MT-CO3 MT-CYB MT-ND1 MT-ND2 MT-ND3 MT-ND4 MT-ND4L MT-ND5 MT-ND6 MTMR11 MTURN MUC4 MVP MYADM MYL9 MYO1C MYO1G MYO7A MYO7B MYOM3 MYORG NAAA NACAD NBL1 NCKAP5 NDRG1 NDRG4 NECAB2 NEDD9 NFKB2 NGEF NHERF2 NHSL3 NID2 NIPAL3 NMNAT1 NOS3 NPAS3 NPPC NPR1 NPTX1 NPTXR NQO1 NR4A1 NR4A2 NR4A3 NRCAM NRG3 NRP2 NT5E NTN1 OAF OAS1 OAS2 OGDH OLFML2A OSBPL5 OSGIN1 OVCH1 P2RY2 P4HA2 PALM PAPPA PAPSS2 PAQR5 PARM1 PCDH1 PCDH12 PCDH19 PCDHGC3 PDE2A PDGFA PDLIM4 PER1 PGAP3 PHOSPHO1 PI16 PIEZO2 PIP5K1C PKD1L1 PKHD1L1 PKNOX2 PLA1A PLA2G4A PLA2G4C PLAC9 PLAU PLAUR PLCB3 PLCD3 PLEC PLEKHA6 PLEKHF1 PLEKHG5 PLEKHO2 PLOD3 PLPP1 PLPP3 PLPPR2 PLVAP PLXNA3 PLXNA4 PLXNB3 PMEPA1 PMP22 PODXL PPP1R3C PPP2R5B PREX1 PRKCA PRMT2IP PRR5 PRSS3 PTGDS PTGR1 PTGS1 PTGS2 PTHLH PTK2B PTPN14 PTPRB PTPRG PTPRM PWWP2B QRICH2 RAB11FIP5 RAB3C RAB6B RAI2 RAMP2 RAPGEF1 RAPGEF4 RAPGEF5 RASA4 RASA4B RASD1 RASGEF1B RASGRP3 RASIP1 RCAN3 RELB RELL2 RHBDF1 RILP RIMS1 RIN1 RIPOR1 RMDN2 RNASE1 RND1 RNF122 RNF125 RP1 RPP25 RRAS RSPH14 RTN4RL1 RUSC2 S100A10 S100A11 SAMD14 SCAMP2 SCN3B SCUBE1 SDSL SECTM1 SELENON SEMA3D SEMA3F SEMA4B SEMA4C SEMA5A SEMA6A SEMA7A SEPTIN9 SERPINB2 SERPINE1 SERPINE2 SEZ6L2 SFRP5 SH3BGRL3 SH3BP2 SH3KBP1 SH3PXD2A SHANK3 SHISA2 SHROOM2 SIDT2 SIGIRR SIGLEC11 SIGLEC16 SIN3B SLC10A3 SLC12A8 SLC14A1 SLC16A2 SLC17A5 SLC22A4 SLC29A1 SLC2A1 SLC2A3 SLC35E4 SLC37A1 SLC37A2 SLC41A3 SLC44A2 SLC6A6 SLC7A8 SLC8B1 SLC9C1 SLCO2A1 SLCO3A1 SLCO4A1 SLIT3 SMAD6 SMAD7 SMPD1 SMTNL2 SNAI1 SNPH SNX29 SORBS1 SORBS2 SOX13 SP6 SPARC SPATA31G1 SPRYD3 SPSB1 SPTAN1 SPTBN1 SPTBN5 SQOR SRL SSH1 ST6GALNAC1 ST8SIA6 STARD8 STATH STC1 STING1 STMN3 STPG1 STX11 STX1A SULF1 SUSD6 SYNE1 SYNE3 SYNM SYNPO SYT11 TACC2 TAGLN TAMALIN TANC2 TBC1D2 TBC1D8 TBXA2R TCIM TCN2 TCTA TEK TENM4 TFEB TFEC TG THBD TICAM1 TIMP1 TIPARP TIPE3 TLN2 TMBIM1 TMEM100 TMEM127 TMEM184B TMEM255B TMEM37 TMEM38A TMEM45A TMEM54 TMTC1 TNFAIP1 TNFAIP3 TNFRSF25 TNK2 TNS1 TNS2 TNS3 TNXB TPRG1L TRABD2B TRIM7 TRIOBP TRNP1 TRPM4 TRPV2 TSC22D1 TSC22D3 TSHZ3 TSKU TSPAN11 TSPAN7 TSPAN9 TTC9 TUBA4A TXNIP TYRO3 UBXN11 ULBP2 UNC13A UNC13D UPK2 UPP1 VCAN VEGFA VGLL4 VIP VIPR1 VSTM4 WFDC1 WLS WNT9B XYLT1 ZBTB4 ZBTB46 ZBTB47 ZFP36 ZFYVE28 ZMIZ1 ZMIZ2 ZNF185 ZNF467 ZNF517 ZNF589 ZNFX1
Column: SMTD-9-2401841-s003.xlsx-Up_2fc-gene_ids

Genes (1911): AASDHPPT ABCA2 ABCC1 ABHD10 ABHD11 ABI3 ABLIM3 ABTB1 ACADVL ACAT2 ACE ACKR1 ACKR3 ACP1 ACP5 ACSL3 ACTL6A ACVRL1 ADAM15 ADAM9 ADAMTS1 ADAMTS4 ADAMTS7 ADAMTS9 ADAMTSL4 ADCY4 ADGRA2 ADGRG1 ADIRF ADISSP ADM ADM5 ADRB2 ADSS2 AEBP1 AGER AGFG2 AGPAT5 AHCTF1 AHNAK2 AJUBA AK3 AKAP12 AKR1B1 ALDH1A1 ALDH2 ALG10B ALPK3 ALYREF AMD1 AMOTL1 ANAPC15 ANGEL2 ANGPT2 ANGPTL8 ANKRD1 ANKRD10 ANKRD37 ANKRD49 ANLN ANP32A ANP32B ANP32E ANPEP ANTKMT ANXA11 AP1S2 AP5M1 APEH APEX1 API5 APLN APLNR APOL1 APOL3 APOLD1 AQP3 ARG2 ARGLU1 ARHGAP11A ARHGAP18 ARHGAP29 ARHGAP31 ARHGEF15 ARHGEF17 ARID5A ARL4C ARL4D ARL5A ARL5B ARL6IP1 ARMC10 ARMCX2 ARRDC2 ARSA ART4 ASF1A ASF1B ASGR1 ASNSD1 ASPHD2 ASPM ATF4 ATG3 ATG9B ATIC ATOSB ATP13A1 ATP13A2 ATP13A3 ATP1A1 ATP5F1C ATP5PO ATP6AP1 ATP6V1C2 ATP8B2 AURKA AURKB B3GALNT1 B3GALNT2 B3GAT3 B3GNT2 B3GNT5 BAG3 BCAM BCAS2 BCCIP BCL2L1 BCL2L12 BCL3 BCL6B BCL9L BCLAF1 BEST1 BGN BHLHE40 BIRC5 BLID BLOC1S6 BMI1 BMP1 BMP4 BMX BNIP2 BORCS7 BRF2 BRICD5 BRIX1 BTF3 BTN3A2 BUB1 BUB3 BZW1 C11orf24 C11orf96 C17orf58 C18orf54 C1QBP C1QTNF6 C1RL C1orf198 C20orf204 C22orf23 C2CD4B C2orf68 C4orf46 C6orf120 C8orf48 C8orf82 CACYBP CALCOCO1 CALD1 CALHM2 CALHM5 CAMK2N1 CAPNS2 CASP6 CASP8AP2 CAT CAV1 CAVIN2 CBFB CBLN3 CBX1 CBX3 CBX5 CCAR1 CCDC107 CCDC121 CCDC14 CCDC159 CCDC25 CCDC69 CCDC71L CCDC82 CCDC85B CCDC88A CCDC9B CCL14 CCL2 CCN1 CCN2 CCN3 CCNA2 CCNB1 CCNB1IP1 CCNB2 CCNC CCND2 CCNE2 CCNF CCNG1 CCNJ CCNL1 CCNT2 CCP110 CCRL2 CCT2 CCT4 CCT6A CCT8 CD109 CD276 CD302 CD320 CD34 CD37 CD44 CD59 CD81 CD9 CD93 CDC27 CDC42BPB CDC42EP5 CDC50A CDC5L CDC6 CDCA3 CDCA4 CDCA5 CDCA7 CDCA7L CDCA8 CDIPT CDK1 CDK17 CDK2 CDK2AP2 CDK4 CDK5R1 CDKN1A CDKN2AIP CDKN2B CDKN2D CDR2L CDT1 CEBPD CEBPZ CEMIP2 CEMP1 CENPE CENPF CENPN CENPV CENPW CENPX CEP170 CEP55 CEP57 CEP78 CEP95 CFAP126 CGGBP1 CHAC1 CHAC2 CHCHD1 CHCHD10 CHD1 CHML CHORDC1 CHRAC1 CHRM4 CHST1 CHST2 CHST3 CHTF18 CIBAR1 CIC CIMIP2A CIP2A CISD1 CITED4 CKAP2 CKAP2L CKAP5 CKS1B CKS2 CLCN3 CLDN11 CLDN22 CLDN5 CLDN7 CLEC11A CLIC3 CLIP3 CLK2 CLK3 CLPX CLSPN CLSTN3 CLU CMIP CMKLR1 CMTM6 CMTR2 CNN3 CNOT6 CNOT7 CNTNAP1 COA7 COL12A1 COL1A2 COL3A1 COL4A1 COL4A2 COL5A1 COL6A1 COL8A1 COMMD8 COPS2 COQ10A COX11 COX20 COX7A1 CPSF6 CPXM1 CREBZF CRIP2 CRIPT CRNKL1 CSF2RB CTHRC1 CTNNAL1 CTSC CTXN1 CUL4B CXCL2 CXCL8 CXCR4 CXCR5 CYB561D1 CYB5B CYBA CYCS CYP1A1 CYP1B1 CYTL1 DARS2 DAZAP1 DBI DBNDD1 DCAF13 DCAF16 DCBLD2 DCP2 DCTPP1 DCUN1D3 DCXR DDAH2 DDHD2 DDIT4 DDX1 DDX18 DDX21 DDX39A DDX39B DDX46 DDX51 DDX52 DEK DENND11 DENR DEPDC1 DGKA DHCR24 DHCR7 DHH DHX29 DHX36 DHX9 DIMT1 DIPK1B DIS3 DKC1 DKK1 DLAT DLGAP5 DLL1 DLL4 DMTF1 DNAJB4 DNAJB5 DNAJB7 DNAJC13 DNAJC19 DNAJC2 DNASE1L1 DNM1L DNPH1 DNTTIP2 DOCK6 DOCK9 DOK4 DPM1 DPM3 DPYSL4 DSEL DSTN DTD2 DTX3 DTYMK DUSP1 DUSP12 DUSP23 DUSP3 DUSP4 DUSP7 DUT DYNLT1 DYNLT4 DYRK2 E2F1 E2F8 EBLN2 EBP ECE1 ECI2 ECM1 ECT2 EDC3 EDN1 EEA1 EEF1A2 EFEMP1 EFNA1 EFNB1 EGR1 EHBP1L1 EHD1 EHD2 EHD4 EID2 EID2B EID3 EIF1AX EIF2A EIF2B2 EIF2S2 EIF2S3 EIF3E EIF4A1 EIF5 ELK4 ELOC ELOF1 EMC9 EME1 EMP3 ENC1 ENDOD1 ENO2 ENOSF1 ENTPD1 ENY2 EPHB4 ERAP2 ERGIC2 ERH ERV3-1 ESAM ESM1 ESPL1 ESYT2 ETAA1 ETDC ETF1 ETNK1 EVI5L EWSR1 EXOC3L1 EXOC5 EXOC6 EXOSC2 EXOSC8 EXOSC9 F2R F2RL1 F2RL2 F2RL3 F8A3 FABP4 FABP5 FADS1 FADS2 FAM111A FAM111B FAM167B FAM241A FAM43A FAM50B FAM76B FAM78A FAM89B FAM91A1 FANCI FAR1 FASN FASTKD3 FAT4 FBL FBN1 FBXO22 FBXO5 FDFT1 FDXR FEN1 FERMT3 FIGNL1 FJX1 FKBP11 FKBP14 FKBP3 FKBPL FLCN FLNC FLRT2 FLT4 FMNL3 FMR1 FNBP1L FNBP4 FNDC10 FNDC4 FOSL1 FOSL2 FOXC2 FOXM1 FOXRED1 FRAT2 FRMD8 FSTL1 FSTL3 FTH1 FTL FUBP1 FUCA2 FUS FUT1 FUT4 FXR1 FXYD5 FZD2 FZD5 FZD6 G0S2 G6PC3 G6PD GAA GADD45B GAR1 GAS6 GASK1B GBA1 GBA2 GBP3 GCAT GCC2 GDF15 GDF3 GEN1 GFM1 GGCT GGH GGT5 GIMAP4 GIMAP7 GIMAP8 GINS2 GINS4 GIT1 GJA1 GJA4 GJD3 GLIPR1 GLO1 GLRX2 GLS GMFB GMNN GNL2 GNL3 GNPDA1 GNPNAT1 GOLGA4 GOLGB1 GOLM1 GON7 GOSR2 GPR108 GPR162 GPR180 GPX3 GPX4 GPX7 GPX8 GRAP GRN GRPEL2 GSDMD GSN GSR GSTM3 GTF2A2 GTF3A GTF3C6 GTPBP3 GTSE1 GUF1 GUK1 GUSB GXYLT1 H1-1 H1-2 H1-3 H1-4 H1-5 H2AC11 H2AC12 H2AC13 H2AC14 H2AC15 H2AC16 H2AC20 H2AC21 H2AC4 H2AC8 H2AX H2AZ1 H2BC10 H2BC11 H2BC12 H2BC13 H2BC14 H2BC15 H2BC17 H2BC21 H2BC3 H2BC4 H2BC5 H2BC6 H2BC7 H2BC8 H2BC9 H3C10 H3C11 H3C12 H3C13 H3C2 H3C3 H3C6 H3C7 H3C8 H4C11 H4C12 H4C13 H4C16 H4C2 H4C3 H4C4 H4C6 H4C8 H4C9 HACD3 HASPIN HAUS1 HAUS5 HAUS6 HDAC2 HDAC5 HELLS HELZ2 HES2 HES4 HHIP HIC1 HID1 HIF1A HIGD1A HIPK2 HJURP HLA-B HLA-C HLA-E HLX HMBS HMGA1 HMGA2 HMGB1 HMGB2 HMGB3 HMGCR HMGCS1 HMGN1 HMGN2 HMGN3 HMGXB4 HMMR HMOX1 HNRNPA1 HNRNPA2B1 HNRNPA3 HNRNPAB HNRNPD HNRNPDL HNRNPF HNRNPH1 HNRNPH3 HNRNPK HNRNPM HNRNPR HNRNPU HOMER3 HOXA2 HOXA5 HOXA6 HOXA9 HOXB2 HOXB6 HOXD1 HOXD4 HOXD9 HRCT1 HSD3B7 HSP90AA1 HSP90B1 HSPA12B HSPA13 HSPA1A HSPA1B HSPA2 HSPA4 HSPA9 HSPB1 HSPD1 HSPE1 HTR1B HTRA1 HYAL2 HYAL3 HYI IBTK ICAM1 ICE2 ID1 IDH1 IDI1 IER2 IER3 IER5 IFI16 IFI27 IFI27L2 IFIT5 IFITM3 IFNE IGF2BP3 IGFBP2 IGFBP4 IGFBP5 IGFBP7 IGIP IKBKG IKZF5 IL32 IL33R IL4R IL6 ILF2 ILF3 INCENP INF2 INKA1 INPP5K INSIG1 INSIG2 INTS13 IPO5 IPO7 IPO9 IQCC IQGAP3 IRF2BPL IRF6 IRF7 ITFG2 ITGA10 ITGA3 ITGA5 ITGAV ITGB3 ITGB4 ITPR3 ITPRIP IVNS1ABP JAG1 JAG2 JUNB JUP KANK3 KCNJ2 KCNK6 KCTD12 KCTD3 KDM1A KHDC4 KHDRBS1 KIAA0040 KIAA1586 KIAA1671 KIF11 KIF18B KIF1C KIF20A KIF22 KIF23 KIF2A KIF2C KIF5B KIFC1 KIFC2 KLF10 KLF11 KLF2 KLF4 KLF9 KLHL21 KNL1 KNSTRN KPNA2 KPNB1 KRR1 KRT18 KRT19 KRT7 KTN1 LAMA5 LAMB2 LAMB3 LAPTM5 LARP4 LARP7 LATS2 LBHD1 LENG1 LGALS9 LGALSL LHFPL5 LIMS2 LIN7C LIPG LMAN1 LMNA LMNB1 LMNB2 LOX LOXL2 LPCAT2 LPCAT4 LRATD2 LRIG3 LRP10 LRP5 LRPPRC LRRC32 LRRC58 LRRC70 LRRC8A LRRTM2 LSG1 LSM14A LSM2 LSM5 LSM7 LSMEM2 LSS LTBP2 LTBP4 LUC7L3 LXN LYPLA1 LYRM1 LYSMD3 LYSMD4 LYVE1 MAD2L1 MAFB MAFF MAFG MAGEF1 MAGOH MALL MALSU1 MAN2B2 MANEA MANF MAP1A MAP1S MAP3K6 MAP3K7 MAP4K2 MAP4K4 MAPK11 MAPK7 MARCHF2 MARCKS MARS2 MARVELD1 MAT2B MBD4 MBNL1 MCM2 MCM3 MCM4 MCM5 MCM6 MCM7 MDK MDM2 MDM4 MED28 MEF2A MEF2D MEST METAP2 METRN METRNL METTL17 METTL18 METTL5 MEX3A MFAP2 MFN1 MGAT4A MGP MICA MID1IP1 MIDEAS MIEF2 MIF MINK1 MIS12 MIS18BP1 MKI67 MKNK2 MMAB MMADHC MMP1 MMP14 MMP15 MMP2 MMRN2 MN1 MOB1A MOB2 MPHOSPH10 MPST MPZL2 MRAS MRC2 MRPL12 MRPL15 MRPL16 MRPL20 MRPL22 MRPL3 MRPL32 MRPL42 MRPL50 MRPL51 MRPL52 MRPL58 MRPS14 MRPS17 MRTO4 MSH6 MSL3 MSMO1 MSMP MSN MSRB1 MT-ATP6 MT-ATP8 MT-CO1 MT-CO2 MT-CO3 MT-CYB MT-ND1 MT-ND2 MT-ND3 MT-ND4 MT-ND4L MT-ND5 MT-ND6 MT1E MT1X MT2A MTHFD1 MTHFD2 MTIF3 MTMR10 MTMR11 MTMR4 MTUS1 MTX3 MVD MVP MYADM MYBL2 MYH10 MYH9 MYL9 MYO1C MYO6 MYORG MYSM1 MZT1 N4BP2L2 N4BP3 NAA15 NAA30 NAA50 NABP1 NACA NACAD NAGA NAGS NAMPT NANP NAP1L1 NAP1L5 NARS1 NASP NAT14 NBEAL2 NCAPD2 NCAPG NCBP1 NCBP2 NCDN NCR3LG1 NDN NDRG1 NDRG4 NDUFA5 NDUFA6 NDUFAB1 NDUFAF4 NDUFB1 NDUFS5 NEDD9 NEK2 NELFCD NEMP1 NES NF2 NFAT5 NFE2L3 NFIB NFKB2 NFKBIA NFYB NHERF2 NHSL3 NID1 NID2 NIFK NIN NIPSNAP2 NKTR NKX6-2 NMB NME1 NMI NNAT NOC3L NOL11 NOL3 NOLC1 NOP56 NOP58 NOS3 NOTCH4 NPB NPDC1 NPM1 NPM3 NPR1 NPTN NQO1 NR2F1 NR4A1 NRARP NRN1 NRP1 NRP2 NSA2 NSD2 NSMCE4A NT5E NTN4 NUCB1 NUCKS1 NUCLEOLIN NUDCD2 NUDT11 NUDT15 NUDT16 NUDT18 NUDT21 NUDT4 NUDT8 NUP155 NUP205 NUP50 NUP54 NUP58 NUP88 NUS1 OAF ODC1 ODF2L OGDH OGFRL1 OLFML2A OPA1 OPN1SW ORC6 ORMDL1 OS9 OSBPL7 OSGIN2 OTUD4 OTUD6B PA2G4 PABPN1 PACSIN3 PAFAH1B3 PAICS PAIP2 PAK1IP1 PALM PALMD PANK3 PAPOLA PAPSS2 PAQR3 PAQR7 PARP1 PARP12 PARP2 PATZ1 PAWR PAXBP1 PBK PCDH1 PCDH12 PCM1 PCNA PCNP PCYT2 PDCD4 PDCD5 PDGFA PDGFB PDGFRL PDIA6 PDLIM1 PDLIM4 PDLIM7 PDPR PEA15 PEDS1 PEG10 PER1 PEX39 PEX6 PFAS PGAM2 PGF PGM2L1 PHACTR2 PHB2 PHC1 PHETA1 PHF10 PHF19 PHF5A PHF6 PHIP PHKG2 PHLDA3 PHLDB1 PHOSPHO1 PI16 PIDD1 PIF1 PIGW PIK3C2B PIM3 PIMREG PIP5K1C PKD1 PKMYT1 PLAC9 PLAT PLAU PLAUR PLBD2 PLCB3 PLCD3 PLD4 PLEC PLEKHG5 PLEKHM1 PLEKHM2 PLEKHO2 PLK1 PLK3 PLK4 PLOD2 PLOD3 PLPPR2 PLSCR1 PLSCR4 PLTP PLVAP PLXNA1 PLXNA2 PLXNA3 PLXNB3 PMEPA1 PMP22 PMPCB PNISR PNMA2 PNN PNO1 PNP PODXL POGLUT3 POLR1F POLR2A POLR2B POLR2K POLR3F POLR3K PPA1 PPDPF PPIC PPID PPIH PPM1F PPP1CC PPP1R16B PPP1R35 PPP1R3C PPP2R2A PPP2R5B PPT1 PPWD1 PRAF2 PRCP PRDX3 PRELID3B PREX1 PREX2 PRKAB1 PRKACB PRKDC PRKRA PRMT1 PRMT2IP PRMT6 PRP4K PRPF38A PRPF38B PRPF39 PRPF40A PRPS1 PRR11 PRR3 PSAT1 PSIP1 PSMA3 PSMA4 PSMB10 PSMC6 PSMD1 PSMD12 PSMD6 PSME4 PSMG1 PSRC1 PTBP3 PTCD3 PTGR1 PTGS1 PTGS2 PTHLH PTMA PTP4A2 PTPN14 PTPRB PTPRE PTX3 PUS3 PUS7L QPCTL QSER1 RAB11FIP5 RAB34 RAB8B RABGGTB RAC3 RAD21 RALB RAMACL RAMP2 RAN RANBP1 RANBP2 RANGRF RAP2A RAP2C RAPGEF1 RAPGEF3 RAPGEF5 RASD1 RASIP1 RASSF2 RASSF7 RBBP4 RBBP6 RBBP7 RBBP9 RBIS RBM25 RBM26 RBM3 RBM39 RBMS2 RBMX RBMXL1 RCCD1 RCN1 RCN2 RDH11 RDH14 REC8 RECQL RECQL4 RELL2 RESF1 REXO2 RFC1 RFC2 RFK RFLNB RFNG RFWD3 RGCC RGL4 RGP1 RGS2 RGS4 RGS5 RHBDF1 RHNO1 RHOA RHOC RHOQ RICTOR RIF1 RILP RIN1 RIOK2 RIPK3 RIPOR1 RIT1 RLIG1 RMP24 RMP64 RNASE1 RNASEK RND3 RNF141 RNF144B RNF145 RNF168 RNF19A RNF208 RNPEPL1 ROM1 RPAIN RPE RPL11 RPL21 RPL22L1 RPL23 RPL26 RPL30 RPL34 RPL35A RPL36A RPL5 RPL7 RPL7L1 RPL9 RPP25 RPP40 RPS17 RPS18 RPS19BP1 RPS21 RPS23 RPS24 RPS27A RPS29 RPS6 RPS7 RRAS RRM1 RRM2 RRM2B RSL1D1 RSL24D1 RSRC2 RTL5 RTL8C RUSC1 RUSC2 RWDD1 S100A10 S100A11 S1PR1 S1PR3 SACK1D SAE1 SAMD14 SAP30 SAPCD2 SAT1 SC5D SCAF11 SCAMP2 SCD SCN1B SCRN1 SCRN2 SDC3 SDC4 SDHAF1 SEC62 SEC63 SECISBP2 SEH1L SELENOH SELENOW SEMA3F SEMA3G SEMA4C SEMA6B SEMA6C SENP6 SEPTIN11 SEPTIN7 SERBP1 SERPINB2 SERPINB6 SERTAD1 SET SETD5 SETD6 SF3B6 SFPQ SFXN1 SFXN3 SH2D3C SH3BGRL3 SH3BP2 SHCBP1 SHISA2 SHISA4 SHISA5 SHMT2 SIDT2 SIGIRR SIKE1 SIN3B SINHCAF SIPA1 SIRT6 SKA1 SKP2 SLC10A3 SLC11A2 SLC16A1 SLC16A13 SLC25A24 SLC25A29 SLC25A36 SLC25A5 SLC26A2 SLC27A3 SLC29A1 SLC2A1 SLC35E4 SLC37A4 SLC38A1 SLC38A2 SLC3A2 SLC40A1 SLC43A3 SLC44A2 SLC48A1 SLC5A3 SLC6A6 SLC7A1 SLC7A11 SLC8B1 SLCO2A1 SLFN11 SLFN12 SLFN5 SMAD1 SMARCA5 SMARCAD1 SMARCE1 SMC1A SMC2 SMC3 SMC4 SMIM15 SMIM26 SMPD2 SMS SNAI1 SNAP23 SNCG SNRK SNRNP25 SNRNP40 SNRNP48 SNRPA SNRPA1 SNRPB SNRPB2 SNRPD1 SNRPE SNRPG SNTB2 SNW1 SNX33 SNX5 SOCS3 SOWAHC SOX12 SOX17 SOX18 SP3 SPAG5 SPARC SPATA20 SPC24 SPDL1 SPHK1 SPIN4 SPNS2 SPOCD1 SPRED3 SPRN SPRY2 SPRY4 SPRYD3 SPSB1 SPTAN1 SPTBN1 SPTSSA SQLE SREBF1 SREK1 SRP72 SRP9 SRPK1 SRR SRSF1 SRSF10 SRSF11 SRSF2 SRSF3 SRSF6 SRSF7 SSB SSH1 ST3GAL1 ST3GAL2 ST6GAL1 STARD8 STAT1 STAT6 STC1 STEAP1 STING1 STK17A STMN1 STX6 SUB1 SULF1 SULT1B1 SULT1C4 SUMO1 SUPT16H SUPT20H SUV39H1 SUV39H2 SUZ12 SVIP SWSAP1 SYNCRIP SYNE3 SYNJ2 SYNPO SYT11 TACC3 TACSTD2 TAF13 TAF15 TAF1D TAF5 TAF9 TAF9B TAGLN TARDBP TARS1 TAS2R19 TAS2R20 TAS2R3 TAS2R30 TAS2R31 TAS2R46 TCEA1 TCEAL7 TCEAL9 TCERG1 TCF19 TCF4 TCIM TCN2 TCOF1 TCP1 TCTA TEFM TEK TEX30 TFAM TFPI TFPI2 TFRC TGFBRAP1 THBD THOC6 THTPA THUMPD1 TIA1 TICAM1 TIFA TIMCC TIMM10 TIMM17A TIMM21 TIMP1 TIPARP TIPE3 TK1 TLCD5 TM4SF18 TM7SF2 TMA7 TMBIM1 TMCC3 TMED5 TMED7 TMEM102 TMEM106A TMEM106C TMEM107 TMEM123 TMEM126A TMEM126B TMEM127 TMEM184B TMEM200B TMEM205 TMEM237 TMEM255B TMEM263 TMEM276 TMEM37 TMEM41B TMEM60 TMEM65 TMEM69 TMEM70 TMEM88 TMEM97 TMPO TMT1A TMTC3 TMX1 TNFAIP1 TNFAIP3 TNFRSF10C TNFRSF14 TNFRSF1B TNFRSF25 TNFSF10 TNFSF15 TNFSF18 TNIP1 TNK2 TNPO1 TNS1 TNS2 TOE1 TOMM20 TOP1 TOP2A TOP2B TOPBP1 TOR4A TP53I11 TP53INP1 TPGS2 TPP1 TPP2 TPRG1L TPRKB TPX2 TRA2B TRAPPC2B TREH TRIM47 TRIM59 TRIOBP TRIP13 TRMT10C TRMT13 TRMT5 TRMT6 TRMU TRNP1 TRNT1 TRO TROAP TSC2 TSC22D1 TSC22D3 TSKU TSLIG3B TSN TSPAN13 TSPAN15 TSPAN4 TSPYL5 TSSK4 TSTD1 TTC3 TTC32 TTYH3 TUBA1B TWF1 TWSG1 TXNDC5 TXNIP TYMS U2SURP UACA UAP1 UBA2 UBA5 UBA6 UBA7 UBC UBE2C UBE2J1 UBE2K UBE2N UBE2S UBE2T UBLCP1 UBP1 UBXN11 UBXN4 UCHL1 UCHL5 UCP2 UFL1 UGCG ULBP2 ULBP3 UNG UPF3A UPP1 UQCC2 UQCC6 USP1 USP16 USP34 USP48 USP53 USPL1 UTP11 UTP15 UTP25 VASH1 VBP1 VEGFA VMA21 VMP1 VPS13C WAC WARS1 WASHC4 WDR36 WDR38 WDR43 WDR75 WEE1 WLS WSB1 XPO1 XPOT XRCC5 YDJC YES1 YOD1 YPEL2 YTHDC2 ZBED3 ZBTB18 ZBTB33 ZBTB4 ZBTB47 ZC3H15 ZCRB1 ZDHHC13 ZDHHC21 ZDHHC24 ZER1 ZFAND5 ZFP36 ZFP36L1 ZFP36L2 ZFYVE16 ZHX1 ZKSCAN8 ZMIZ2 ZNF117 ZNF146 ZNF175 ZNF185 ZNF189 ZNF195 ZNF207 ZNF22 ZNF260 ZNF286A ZNF300 ZNF302 ZNF319 ZNF326 ZNF460 ZNF467 ZNF511 ZNF524 ZNF593 ZNF593OS ZNF638 ZNF639 ZNF655 ZNF664 ZNF669 ZNF697 ZNF770 ZNF805 ZNFX1 ZRANB2 ZSCAN12 ZSCAN9 ZWINT
Column: SMTD-9-2401841-s003.xlsx-Cluster_data-Gene_name

Paper: PMC12391657 (part 1 of 2)
